Paper: PMC10008949
Source: Rummagene, which extracts columns of genes from supplementary tables. Genes are given as human symbols even where the study used another organism, and not in the table's order.

Column: Table1.docx-4-Gene
Genes (9): ALB, B2M, BIRC5, CP, EDN1, IL6, LDHD, POSTN, TNF

Column: Table1.docx-7-Gene
Genes (162): ABCB1, ACKR3, AKT1, ALB, ALDH1A1, ALDH2, ATM, AURKA, BAX, BCL2, BDNF, BHLHE40, BIRC5, BMI1, BRAF, BUB1B, CA9, CASP12, CASP3, CCL14, CCL2, CCL3, CCNDBP1, CD274, CD4, CD47, CD68, CDC6, CDH1, CDK2AP1, CDK4, CDK6, CDKN1A, CDKN1B, CDKN1C, CHEK2, CP, CRP, CSF1, CTNNB1, CXCL10, CXCL12, CXCL8, CXCR4, DEFB1, DEFB103A, DEFB4A, DSG2, DSP, EDN1, EGFR, ERBB2, FOS, FOXP3, GPRC5A, H2AX, HLA-E, HLA-G, HNRNPK, HSPA5, HSPB1, HSPBP1, HSPD1, ICAM1, IFNG, IL10, IL17F, IL18, IL1A, IL1B, IL37, IL4, IL6, IMP3, ITGA2, ITGA3, ITGA6, ITGB6, IVL, JUN, JUP, KCNC4, KCNH2, KRAS, KRT1, KRT10, KRT13, KRT14, KRT17, KRT18, KRT19, KRT4, KRT76, KRT8, KRTAP5-6, LAMA3, LAMC2, LDHD, MAP2K1, MAP2K2, MAPK3, MCM3, MCM7, MDM2, MET, MKI67, MLH1, MMP1, MMP2, MMP9, MT2A, MTOR, MTUS1, MUC1, MUC4, MYC, NES, NFKB1, NOD1, NOS2, NRAS, NTRK2, PCNA, PDCD1, PDPN, PEBP1, PITX1, PIWIL2, POSTN, POU5F1, PTGS2, RAF1, RIPK2, RPS6, S100A7, SELE, SLPI, SNAI1, SOX2, SPARC, SPP1, STAG2, STAT3, STMN1, TEK, TGFA, TGFB1, TGFB2, TGFB3, TGFBR1, TGFBR3, TGM3, TNF, TNFRSF10A, TNFRSF10B, TNFRSF10C, TNFRSF10D, TNFSF10, TWIST1, VEGFA, WNT5A, YWHAZ

Column: Table1.docx-8-Regulation_of_programmed_cell_death
Genes (41): ACKR3, AKT1, ALB, ATM, AURKA, BAX, BCL2, BDNF, BIRC5, BRAF, CASP12, CASP3, CCL2, CCL3, CD274, CDKN1A, CDKN1B, CDKN2A, CHEK2, CTNNB1, CXCL10, CXCL12, CXCR4, EDN1, EGFR, HLA-G, HNRNPK, HRAS, HSPA5, HSPB1, HSPD1, ICAM1, IFNG, IL10, IL1A, IL1B, IL4, IL6, ITGA6, JUN, KRAS

Column: Table1.docx-8-Regulation_of_programmed_cell_death_1
Genes (41): KRT18, MDM2, MET, MMP2, MMP9, MTOR, MUC1, MYC, NES, NFKB1, NOD1, NOS2, NOTCH1, NTRK2, PDCD1, PDPN, PTGS2, RAF1, RB1, RIPK2, RPS6, SMAD4, SNAI1, TEK, TGFA, TGFB1, TGFB2, TGFB3, TGFBR1, TNF, TNFRSF10A, TNFRSF10B, TNFRSF10C, TNFRSF10D, TNFSF10, TP53, TP63, TWIST1, VEGFA, WNT5A, YWHAZ

Column: Table1.docx-8-Regulation_of_cell_death
Genes (42): ACKR3, AKT1, ALB, ATM, AURKA, BAX, BCL2, BDNF, BIRC5, BRAF, CASP12, CASP3, CCL2, CCL3, CD274, CDKN1A, CDKN1B, CDKN2A, CHEK2, CSF1, CTNNB1, CXCL10, CXCL12, CXCR4, EDN1, EGFR, FOS, HLA-G, HNRNPK, HRAS, HSPA5, HSPB1, HSPD1, ICAM1, IFNG, IL10, IL1A, IL1B, IL4, IL6, ITGA6, JUN

Column: Table1.docx-8-Regulation_of_cell_death_1
Genes (42): KRAS, KRT18, MDM2, MET, MMP2, MMP9, MTOR, MUC1, MYC, NES, NFKB1, NOD1, NOS2, NOTCH1, NTRK2, PDCD1, PDPN, PTGS2, RAF1, RB1, RIPK2, RPS6, SMAD4, SNAI1, TEK, TGFA, TGFB1, TGFB2, TGFB3, TGFBR1, TNF, TNFRSF10A, TNFRSF10B, TNFRSF10C, TNFRSF10D, TNFSF10, TP53, TP63, TWIST1, VEGFA, WNT5A, YWHAZ

Column: Table1.docx-8-Regulation_of_cell_population_proliferation
Genes (42): ACKR3, AKT1, ATM, B2M, BAX, BCL2, BIRC5, BMI1, BRAF, CASP3, CCL14, CCL2, CD274, CD47, CDC6, CDH1, CDK4, CDK6, CDKN1A, CDKN1B, CDKN1C, CDKN2A, CRP, CSF1, CTNNB1, CXCL10, CXCL12, CXCL8, EDN1, EGFR, ERBB2, FOXP3, HLA-E, HLA-G, HRAS, IFNG, IL10, IL18, IL1A, IL1B, IL4, IL6

Column: Table1.docx-8-Regulation_of_cell_population_proliferation_1
Genes (42): ITGA2, JUN, JUP, KRAS, KRT4, LAMC2, MAP2K1, MAPK1, MAPK3, MDM2, MMP2, MMP9, MYC, NES, NOS2, NOTCH1, NRAS, NTRK2, PDPN, PTGS2, RAF1, RB1, RIPK2, RPS6, SMAD4, SOX2, SPARC, STAT3, TEK, TGFA, TGFB1, TGFB2, TGFB3, TGFBR1, TGFBR2, TGFBR3, TNF, TP53, TP63, TWIST1, VEGFA, WNT5A

Column: Table1.docx-8-Regulation_of_apoptotic_process
Genes (39): ACKR3, AKT1, ALB, ATM, AURKA, BAX, BCL2, BDNF, BIRC5, BRAF, CASP12, CASP3, CCL2, CCL3, CD274, CDKN1B, CDKN2A, CHEK2, CTNNB1, CXCL10, CXCL12, EDN1, EGFR, HLA-G, HNRNPK, HRAS, HSPA5, HSPB1, HSPD1, ICAM1, IFNG, IL10, IL1A, IL1B, IL4, IL6, ITGA6, JUN, KRAS

Column: Table1.docx-8-Regulation_of_apoptotic_process_1
Genes (39): KRT18, MDM2, MMP2, MMP9, MTOR, MUC1, MYC, NES, NFKB1, NOD1, NOTCH1, NTRK2, PDCD1, PDPN, PTGS2, RAF1, RB1, RIPK2, RPS6, SMAD4, SNAI1, TEK, TGFA, TGFB1, TGFB2, TGFB3, TGFBR1, TNF, TNFRSF10A, TNFRSF10B, TNFRSF10C, TNFRSF10D, TNFSF10, TP53, TP63, TWIST1, VEGFA, WNT5A, YWHAZ

Column: Table1.docx-9-Cytokine_receptor_binding
Genes (31): BDNF, CASP3, CCL14, CCL2, CCL3, CSF1, CXCL10, CXCL12, CXCL8, DEFB1, DEFB103A, DEFB4A, IFNG, IL10, IL17F, IL18, IL1A, IL1B, IL37, IL4, IL6, NES, TGFB1, TGFB2, TGFB3, TGFBR1, TGFBR2, TGFBR3, TNF, TNFSF10, VEGFA

Column: Table1.docx-9-Protein_binding
Genes (42): ABCB1, ACKR3, AKT1, ALB, ALDH1A1, ATM, AURKA, B2M, BAX, BCL2, BDNF, BHLHE40, BIRC5, BMI1, BRAF, BUB1B, CA9, CASP3, CCL14, CCL2, CCL3, CCNDBP1, CD274, CD4, CD47, CD68, CDC6, CDH1, CDK2AP1, CDK4, CDK6, CDKN1A, CDKN1B, CDKN1C, CDKN2A, CHEK2, CP, CRP, CSF1, CTNNB1, CXCL10, CXCL12

Column: Table1.docx-9-Protein_binding_1
Genes (42): CXCL8, CXCR4, DEFB1, DEFB103A, DEFB4A, DSG2, DSP, EDN1, EGFR, ERBB2, FOS, FOXP3, GPRC5A, H2AX, HLA-E, HLA-G, HNRNPK, HRAS, HSPA5, HSPB1, HSPBP1, HSPD1, ICAM1, IFNG, IL10, IL17F, IL18, IL1A, IL1B, IL37, IL4, IL6, IMP3, ITGA2, ITGA3, ITGA6, ITGB6, IVL, JUN, JUP, KCNC4, KCNH2

Column: Table1.docx-9-Protein_binding_2
Genes (42): KRAS, KRT1, KRT10, KRT13, KRT14, KRT17, KRT18, KRT19, KRT4, KRT76, KRT8, KRTAP5-6, LAMA3, LAMC2, LDHD, MAP2K1, MAP2K2, MAPK1, MAPK3, MCM3, MCM7, MDM2, MET, MKI67, MLH1, MMP2, MMP9, MT2A, MTOR, MTUS1, MUC1, MUC4, MYC, NES, NFKB1, NOD1, NOS2, NOTCH1, NRAS, NTRK2, PCNA, PDCD1

Column: Table1.docx-9-Protein_binding_3
Genes (42): PDPN, PEBP1, PITX1, PIWIL2, POSTN, POU5F1, PTGS2, RAF1, RB1, RIPK2, RPS6, S100A7, SELE, SLPI, SMAD4, SNAI1, SOX2, SPARC, SPP1, STAG2, STAT3, STMN1, TEK, TGFA, TGFB1, TGFB2, TGFB3, TGFBR1, TGFBR2, TGFBR3, TNF, TNFRSF10A, TNFRSF10B, TNFRSF10C, TNFRSF10D, TNFSF10, TP53, TP63, TWIST1, VEGFA, WNT5A, YWHAZ

Column: Table1.docx-9-Protein-containing_complex_binding
Genes (23): ATM, B2M, CASP3, CD4, CDH1, CDKN1A, CDKN1B, CDKN1C, CRP, CXCL12, DSP, EGFR, FOS, HLA-E, HSPA5, HSPD1, ICAM1, IL1B, ITGA2, ITGA3, ITGA6, ITGB6, JUP

Column: Table1.docx-9-Protein-containing_complex_binding_1
Genes (22): KRAS, KRT14, LAMA3, MDM2, MLH1, MMP9, MTOR, MYC, NES, NOD1, NRAS, PCNA, PIWIL2, SMAD4, SPARC, SPP1, TGFB1, TGFB3, TGFBR1, TGFBR2, TGFBR3, TP53

Column: Table1.docx-9-Signaling_receptor_binding
Genes (28): BDNF, CASP3, CCL14, CCL2, CCL3, CD4, CRP, CSF1, CXCL10, CXCL12, CXCL8, DEFB1, DEFB103A, DEFB4A, EDN1, ERBB2, HLA-E, HLA-G, ICAM1, IFNG, IL10, IL17F, IL18, IL1A, IL1B, IL37, IL4, IL6

Column: Table1.docx-9-Signaling_receptor_binding_1
Genes (27): ITGA2, ITGA3, ITGA6, ITGB6, LAMA3, LAMC2, MUC4, NES, NOTCH1, PCNA, PDPN, RIPK2, S100A7, SPP1, STAT3, TGFA, TGFB1, TGFB2, TGFB3, TGFBR1, TGFBR2, TGFBR3, TNF, TNFSF10, TP53, VEGFA, WNT5A

Column: Table1.docx-10-Extracellular_space
Genes (43): ABCB1, ALB, ALDH1A1, ALDH2, B2M, BAX, BDNF, CCL14, CCL2, CCL3, CD274, CD47, CDH1, CP, CRP, CSF1, CTNNB1, CXCL10, CXCL12, CXCL8, CXCR4, DEFB1, DEFB103A, DEFB4A, DSG2, DSP, EDN1, EGFR, GPRC5A, H2AX, HLA-E, HLA-G, HNRNPK, HSPA5, HSPB1, HSPD1, ICAM1, IFNG, IL10, IL17F, IL18, IL1A, IL1B

Column: Table1.docx-10-Extracellular_space_1
Genes (42): IL37, IL4, IL6, ITGA3, IVL, JUP, KRT1, KRT10, KRT13, KRT14, KRT18, KRT19, KRT76, KRT8, LAMA3, LAMC2, MMP2, MMP9, MTUS1, MUC1, MUC4, NRAS, PCNA, PEBP1, POSTN, S100A7, SELE, SLPI, SPARC, SPP1, STMN1, TGFA, TGFB1, TGFB2, TGFB3, TGFBR3, TGM3, TNF, TNFSF10, VEGFA, WNT5A, YWHAZ

Column: Table1.docx-10-Extracellular_region
Genes (31): ABCB1, ALB, ALDH1A1, ALDH2, B2M, BAX, BDNF, CCL14, CCL2, CCL3, CD274, CD47, CDC6, CDH1, CP, CRP, CSF1, CTNNB1, CXCL10, CXCL12, CXCL8, CXCR4, DEFB1, DEFB103A, DEFB4A, DSG2, DSP, EDN1, EGFR, GPRC5A, H2AX

Column: Table1.docx-10-Extracellular_region_1
Genes (31): HLA-E, HLA-G, HNRNPK, HSPA5, HSPB1, HSPD1, ICAM1, IFNG, IL10, IL17F, IL18, IL1A, IL1B, IL37, IL4, IL6, ITGA3, IVL, JUP, KRT1, KRT10, KRT13, KRT14, KRT18, KRT19, KRT76, KRT8, LAMA3, LAMC2, MAP2K2, MAPK1

Column: Table1.docx-10-Extracellular_region_2
Genes (31): MET, MMP1, MMP2, MMP9, MTUS1, MUC1, MUC4, NFKB1, NOTCH1, NRAS, PCNA, PEBP1, POSTN, S100A7, SELE, SLPI, SPARC, SPP1, STMN1, TEK, TGFA, TGFB1, TGFB2, TGFB3, TGFBR3, TGM3, TNF, TNFSF10, VEGFA, WNT5A, YWHAZ

Column: Table1.docx-10-Cell_surface
Genes (43): ABCB1, ACKR3, B2M, CD274, CD4, CD47, CXCL10, CXCL12, CXCR4, DSG2, EGFR, HLA-E, HLA-G, HSPA5, HSPD1, ICAM1, IL1A, ITGA2, ITGA3, ITGA6, ITGB6, KCNH2, KRT10, KRT4, MET, NOTCH1, PDCD1, SELE, SPARC, TEK, TGFA, TGFB1, TGFB3, TGFBR1, TGFBR2, TGFBR3, TNF, TNFRSF10A, TNFRSF10B, TNFRSF10C, TNFRSF10D, VEGFA, WNT5A

Column: Table1.docx-10-Vesicle
Genes (43): ABCB1, ACKR3, AKT1, ALB, ALDH1A1, ALDH2, ATM, B2M, BAX, BDNF, CD274, CD4, CD47, CD68, CDH1, CDKN1B, CP, CRP, CTNNB1, CXCL12, CXCR4, DEFB1, DSG2, DSP, EDN1, EGFR, ERBB2, GPRC5A, H2AX, HLA-E, HLA-G, HNRNPK, HSPA5, HSPB1, HSPD1, ICAM1, IL1B, ITGA3, IVL, JUP, KRT1, KRT10, KRT13

Column: Table1.docx-10-Vesicle_1
Genes (43): KRT14, KRT18, KRT19, KRT76, KRT8, LAMA3, LDHD, MAP2K1, MAP2K2, MAPK1, MAPK3, MDM2, MMP9, MTOR, MUC1, MUC4, NFKB1, NOD1, NOS2, NOTCH1, NRAS, NTRK2, PCNA, PDPN, PEBP1, RIPK2, S100A7, SLPI, SPARC, SPP1, STMN1, TGFA, TGFB1, TGFB2, TGFB3, TGFBR1, TGFBR3, TGM3, TNF, TNFSF10, VEGFA, WNT5A, YWHAZ

Column: Table1.docx-11-Gene
Genes (71): ACKR3, ALDH1A1, ALDH2, BAX, BCL2, BHLHE40, BMI1, BRAF, CASP12, CCL2, CCL3, CCNDBP1, CD274, CD47, CD68, CDH1, CDK6, CDKN1C, CXCL12, CXCL8, DSP, EDN1, EGFR, ERBB2, FOS, FOXP3, HLA-G, HSPB1, HSPD1, IFNG, IL37, IL4, ITGA3, ITGA6, ITGB6, IVL, JUN, KCNC4, KRT1, KRT10, KRT13, KRT18, KRT19, KRT4, KRT76, KRT8, LAMA3, LAMC2, MAP2K1, MAP2K2, MAPK3, MDM2, MET, MLH1, MMP9, MTUS1, PDCD1, PDPN, PEBP1, POSTN, RIPK2, SPARC, STAG2, TGFA, TGFB1, TGFBR1, TGFBR3, TGM3, TNF, TNFSF10, TWIST1

Column: Table1.docx-12-Certainty_assessment; Table1.docx-12-Certainty_assessment_1; Table1.docx-12-Certainty_assessment_2; Table1.docx-12-Certainty_assessment_3; Table1.docx-12-Certainty_assessment_4; and 4 more
Genes (12): BCL2, BIRC5, CCNDBP1, CD274, CDH1, EGFR, MUC4, PDPN, POSTN, RB1, TCEAL1, TP53
